Paper: PMC12406350
Source: Rummagene, which extracts columns of genes from supplementary tables. Genes are given as human symbols even where the study used another organism, and not in the table's order.

Column: 12967_2025_6861_MOESM2_ESM.xlsx-Sheet1-M5C_Genes
Genes (36): APOH APP CCND2 COL3A1 COL5A2 CXCL6 FGFR1 FSTL1 ITGAV JAG1 JAG2 KCNJ8 LPL LRPAP1 LUM MSX1 NRP1 OLR1 PDGFA PF4 PGLYRP1 POSTN PRG2 PTK2 S100A4 SERPINA5 SLCO2A1 SPP1 STC1 THBD TIMP1 TNFRSF21 VAV2 VCAN VEGFA VTN

Column: 12967_2025_6861_MOESM2_ESM.xlsx-Sheet1-M6A_Genes
Genes (321): ABHD2 ABHD4 ABL1 ADCY10 AFP AKT1 AKT2 AKT3 ANGPTL2 ANGPTL4 ANKRD13C ANXA5 APOBEC3G AR ARHGEF7 ATF4 BAD BAG1 BAK1 BAX BCAR1 BCL2 BCL2L1 BCL2L11 BCL2L15 BDNF BID BIRC3 BIRC5 BMF BMP6 BNIP3 BNIP3L BRAF BRCA2 BRMS1 BSG BST2 CALR CASP10 CASP3 CASP6 CASP8 CASP9 CAV1 CBL CCAR2 CCDC178 CCN1 CCN2 CCN6 CCND1 CCR7 CD151 CD24 CD36 CD44 CD63 CDCP1 CDH1 CDH2 CDH3 CDK11A CDK11B CDKN1A CDKN1B CDKN2A CDKN3 CEACAM1 CEACAM3 CEACAM5 CEACAM6 CEBPB CEMIP CFLAR CHEK2 CLDN1 CLU COL13A1 COL4A2 CPEB2 CPT1A CRYAB CSNK2A1 CSPG4 CTNNB1 CTNND1 CTTN CXCL12 CXCL8 CXCR4 CYCS DAP3 DAPK1 DAPK2 DOCK1 E2F1 EDA2R EDIL3 EEF1A1 EEF2K EGF EGFR EIF2AK3 ELANE ELK1 EPHA2 EPHB6 ERBB2 ETV4 EZH2 FADD FAS FASLG FASN FGF2 FN1 GDF2 GLI2 GLO1 GLUD1 GRHL2 HAVCR2 HGF HIF1A HK2 HMCN1 HMGA1 HMOX1 HRAS HRC HSP90B1 HTRA1 IFI27 IGF1 IGF1R IL17A IL1RAP IL6 ILK INHBB IQGAP1 ITGA2 ITGA3 ITGA4 ITGA5 ITGA6 ITGA8 ITGAV ITGB1 ITGB3 ITGB4 ITPRIP KDM3A KDR KL KLF12 KRAS LAMA3 LAMB3 LAMC2 LATS1 LGALS1 LGALS3 LMO3 LPAR1 LRP1 LTB4R2 LTF MAP2K1 MAPK1 MAPK11 MAPK3 MAPK8 MAVS MCL1 MDM2 MEGF11 MET MGAT5 MMP11 MMP13 MMP2 MMP9 MNX1 MSLN MTA1 MTDH MTOR MUC1 MYBBP1A MYC MYH9 MYO5A NAT1 NFE2L2 NOTCH1 NOTCH3 NOX4 NQO1 NRAS NTF3 NTRK1 NTRK2 OLFM3 PAK1 PAK2 PAK3 PAK4 PARP1 PBK PDCD4 PDGFB PDGFRB PDK4 PHLDA2 PIK3CA PIK3CB PIK3CG PIK3R1 PIK3R2 PIK3R3 PIN1 PLAT PLAU PLAUR PLG PLK1 PPARG PPP1R13B PPP2CA PPP2R1A PPP2R2A PPP2R2D PPP2R5A PRDX4 PRKACA PRKCA PRKCI PRKCQ PRP4K PTEN PTGS2 PTHLH PTK2 PTK2B PTK6 PTPN1 PTPN11 PTRH2 PYCARD RAC1 RAD9A RAF1 RANBP9 RB1 RBL2 RELA RHOA RHOB RHOG RIPK1 ROCK1 RPS6KB1 S100A4 SATB1 SDCBP SEMA7A SERPINA1 SESN1 SESN2 SESN3 SFN SHC1 SIK1 SIK2 SIRPA SIRT1 SIRT3 SKP2 SLC2A1 SMAD4 SNAI2 SOD2 SP1 SPIB SPINK1 SRC STAT3 STK11 TCF7L2 TGFB1 THBS1 TIMP1 TLE1 TLE5 TLN1 TLR3 TNFRSF10B TNFRSF12A TNFRSF1A TNFSF10 TP53 TPM1 TRAF2 TRIM31 TSG101 TUBB3 TWIST1 UBE2C VEGFA VPS37A VTN XIAP YAP1 YWHAZ ZBTB7A ZEB1 ZEB2 ZNF304 ZNF32

Column: 12967_2025_6861_MOESM2_ESM.xlsx-Sheet1-Oxidative_Stress_Genes
Genes (221): AMBRA1 APOL1 ARNT ARSA ARSB ATF4 ATF6 ATG10 ATG101 ATG12 ATG13 ATG14 ATG16L1 ATG16L2 ATG2A ATG2B ATG3 ATG4A ATG4B ATG4C ATG4D ATG5 ATG7 ATG9A ATG9B ATIC BAG1 BAG3 BAK1 BAX BCL2 BCL2L1 BECN1 BID BIRC5 BIRC6 BNIP1 BNIP3 BNIP3L CALCOCO2 CAMKK2 CANX CAPN1 CAPN10 CAPN2 CAPNS1 CASP1 CASP3 CASP4 CASP8 CCL2 CCR2 CD46 CDKN1A CDKN1B CDKN2A CFLAR CHMP2B CHMP4B CLN3 CTSB CTSD CTSL CX3CL1 CXCR4 DAPK1 DAPK2 DDIT3 DIRAS3 DLC1 DNAJB1 DNAJB9 DRAM1 EDEM1 EEF2 EEF2K EGFR EIF2AK2 EIF2AK3 EIF2S1 EIF4EBP1 EIF4G1 ERBB2 ERN1 ERO1A FADD FAS FKBP1A FKBP1B FOS FOXO1 FOXO3 GAA GABARAP GABARAPL1 GABARAPL2 GAPDH GNAI3 GOPC GRID1 GRID2 HDAC1 HDAC6 HGS HIF1A HSP90AB1 HSPA5 HSPA8 HSPB8 IFNG IKBKB IKBKE IL24 IRGM ITGA3 ITGA6 ITGB1 ITGB4 ITPR1 KIF5B KLHL24 LAMP1 LAMP2 MAP1LC3A MAP1LC3B MAP1LC3C MAP2K7 MAPK1 MAPK3 MAPK8 MAPK8IP1 MAPK9 MBTPS2 MLST8 MTMR14 MTOR MYC NAF1 NAMPT NBR1 NCKAP1 NFE2L2 NFKB1 NKX2-3 NLRC4 NPC1 NRG1 NRG2 NRG3 P4HB PARP1 PEA15 PELP1 PEX14 PEX3 PIK3C3 PIK3R4 PINK1 PPP1R15A PRKAB1 PRKAR1A PRKCD PRKCQ PRKN PTEN PTK6 RAB11A RAB1A RAB24 RAB33B RAB5A RAB7A RAC1 RACK1 RAF1 RB1 RB1CC1 RELA RGS19 RHEB RPS6KB1 RPTOR RUBCN SAR1A SERPINA1 SESN2 SH3GLB1 SIRT1 SIRT2 SPHK1 SPNS1 SQSTM1 ST13 STK11 SUPT20H TBK1 TM9SF1 TMEM74 TNFSF10 TP53 TP53INP2 TP63 TP73 TSC1 TSC2 TUSC1 ULK1 ULK2 ULK3 USP10 UVRAG VAMP3 VAMP7 VEGFA VMP1 WDFY3 WDR45 WDR45B WIPI1 WIPI2 ZFYVE1

Column: 12967_2025_6861_MOESM2_ESM.xlsx-Sheet1-Angiogenesis_Genes
Genes (63): CCL1 CCL11 CCL13 CCL14 CCL15 CCL16 CCL17 CCL18 CCL19 CCL2 CCL20 CCL21 CCL22 CCL23 CCL24 CCL25 CCL26 CCL27 CCL28 CCL3 CCL3L1 CCL4 CCL4L1 CCL5 CCL7 CCL8 CCR1 CCR10 CCR2 CCR3 CCR4 CCR5 CCR6 CCR7 CCR8 CCR9 CX3CL1 CXCL1 CXCL10 CXCL11 CXCL12 CXCL13 CXCL14 CXCL16 CXCL17 CXCL2 CXCL3 CXCL5 CXCL6 CXCL8 CXCL9 CXCR1 CXCR2 CXCR3 CXCR4 CXCR5 CXCR6 PF4 PF4V1 PPBP XCL1 XCL2 XCR1

Column: 12967_2025_6861_MOESM2_ESM.xlsx-Sheet1-Anoikis_Genes
Genes (12): ATP7B CDKN2A DLAT DLD FDX1 GLS LIAS LIPT1 MTF1 PDHA1 PDHB SLC31A1

Column: 12967_2025_6861_MOESM2_ESM.xlsx-Sheet1-Autophagy-Related_Genes
Genes (9): CHAC1 FTH1 GPX4 HSPB1 NFE2L2 PTGS2 SLC40A1 TF TFRC

Column: 12967_2025_6861_MOESM2_ESM.xlsx-Sheet1-Chemokine_Genes
Genes (200): ACKR3 ADM ADORA2B AK4 AKAP12 ALDOA ALDOB ALDOC AMPD3 ANGPTL4 ANKZF1 ANXA2 ATF3 ATP7A B3GALT6 B4GALNT2 BCAN BCL2 BGN BHLHE40 BNIP3L BRS3 BTG1 CA12 CASP6 CAV1 CAVIN1 CAVIN3 CCN1 CCN2 CCN5 CCNG2 CDKN1A CDKN1B CDKN1C CHST2 CHST3 CITED2 COL5A1 CP CSRP2 CXCR4 DCN DDIT3 DDIT4 DPYSL4 DTNA DUSP1 EDN2 EFNA1 EFNA3 EGFR ENO1 ENO2 ENO3 ERO1A ERRFI1 ETS1 EXT1 F3 FAM162A FBP1 FOS FOSL2 FOXO3 GAA GALK1 GAPDH GAPDHS GBE1 GCK GCNT2 GLRX GPC1 GPC3 GPC4 GPI GRHPR GYS1 HACL2 HAS1 HDLBP HEXA HK1 HK2 HMOX1 HOXB9 HS3ST1 HSPA5 IDS IER3 IGFBP1 IGFBP3 IL6 INHA IRS2 ISG20 JMJD6 JUN KDELR3 KDM3A KIF5A KLF6 KLF7 KLHL24 LALBA LARGE1 LDHA LDHC LOX LXN MAFF MAP3K1 MIF MT1E MT2A MXI1 MYH9 NAGK NCAN NDRG1 NDST1 NDST2 NEDD4L NFIL3 NOCT NR3C1 P4HA1 P4HA2 PAM PCK1 PDGFB PDK1 PDK3 PFKFB3 PFKL PFKP PGAM2 PGF PGK1 PGM1 PGM2 PHKG1 PIM1 PKLR PKP1 PLAC8 PLAUR PLIN2 PNRC1 PPARGC1A PPFIA4 PPP1R15A PPP1R3C PRDX5 PRKCA PYGM RBPJ RORA RRAGD S100A4 SAP30 SCARB1 SDC2 SDC3 SDC4 SELENBP1 SERPINE1 SIAH2 SLC25A1 SLC2A1 SLC2A3 SLC2A5 SLC37A4 SLC6A6 SRPX STBD1 STC1 STC2 SULT2B1 TES TGFB3 TGFBI TGM2 TIPARP TKTL1 TMEM45A TNFAIP3 TPBG TPD52 TPI1 TPST2 UGP2 VEGFA VHL VLDLR WSB1 XPNPEP1 ZFP36 ZNF292

Column: 12967_2025_6861_MOESM2_ESM.xlsx-Sheet1-Cuproptosis_Genes
Genes (79): ADORA2A BTLA BTN2A1 BTN2A2 BTN3A1 BTNL3 BTNL9 CD160 CD209 CD226 CD27 CD274 CD276 CD28 CD40 CD40LG CD47 CD70 CD80 CD86 CD96 CEACAM1 CTLA4 HAVCR2 HLA-A HLA-B HLA-C HLA-DMA HLA-DMB HLA-DOA HLA-DOB HLA-DPA1 HLA-DPB1 HLA-DQA1 HLA-DQB1 HLA-DRA HLA-DRB1 HLA-DRB3 HLA-DRB4 HLA-DRB5 HLA-E HLA-F HLA-G ICOS ICOSLG IDO1 KIR2DL1 KIR2DL2 KIR2DL3 KIR2DL4 KIR2DL5A KIR2DL5B KIR2DS1 KIR2DS2 KIR2DS3 KIR2DS4 KIR2DS5 KIR3DL1 KIR3DL2 KIR3DL3 KIR3DS1 LAG3 LGALS9 PDCD1 PDCD1LG2 PVR SIRPA TDO2 TIGIT TNFRSF14 TNFRSF18 TNFRSF4 TNFRSF9 TNFSF14 TNFSF18 TNFSF4 TNFSF9 VSIR VTCN1

Column: 12967_2025_6861_MOESM2_ESM.xlsx-Sheet1-Ferroptosis_Genes
Genes (13): ALYREF DNMT1 DNMT3A DNMT3B NOP2 NSUN2 NSUN3 NSUN4 NSUN5 NSUN6 NSUN7 TET2 TRDMT1

Column: 12967_2025_6861_MOESM2_ESM.xlsx-Sheet1-Hypoxia_Genes
Genes (15): ALKBH5 FTO HNRNPA2B1 HNRNPC METTL14 METTL16 METTL3 RBM15 WTAP YTHDC1 YTHDC2 YTHDF1 YTHDF2 YTHDF3 ZC3H13

Column: 12967_2025_6861_MOESM2_ESM.xlsx-Sheet1-Immune_checkpoint_Genes
Genes (1361): A2M ABCC4 ACKR1 ACKR3 ACO1 ACTA1 ACTG1 ACVR1B ACVR1C ACVR2A ACVR2B ACVRL1 ADA2 ADAR ADCYAP1R1 ADIPOQ ADIPOR1 ADIPOR2 ADM ADM2 ADRB1 ADRB2 ADRM1 AEN AGER AGRP AGT AGTR1 AGTR2 AHNAK AIMP1 AKT1 AKT2 AKT3 ALB AMBN AMELX AMH AMHR2 ANGPT1 ANGPT4 ANGPTL1 ANGPTL2 ANGPTL3 ANGPTL4 ANGPTL5 ANGPTL6 ANGPTL7 ANOS1 ANXA6 AP3B1 APLN APLNR APOBEC3A APOBEC3C APOBEC3F APOBEC3G APOBEC3H APOD APOH APOM AQP9 AR ARAF AREG ARG2 ARRB1 ARTN AVP AVPR1A AVPR1B AVPR2 AZGP1 AZU1 B2M BACH2 BCL10 BCL3 BDNF BECN1 BID BIRC5 BLNK BMP1 BMP10 BMP15 BMP2 BMP3 BMP4 BMP5 BMP6 BMP7 BMP8A BMP8B BMPR1A BMPR1B BMPR2 BPHL BPI BPIFA1 BPIFA2 BPIFA3 BPIFB1 BPIFB2 BPIFB3 BPIFB4 BPIFB6 BPIFC BRAF BRD8 BST2 BTC BTK C3 C3AR1 C5 C5AR1 C5AR2 C8G CACYBP CALCA CALCB CALCR CALCRL CALR CAMP CANX CARD11 CASP3 CAT CBL CBLB CBLC CCK CCL1 CCL11 CCL13 CCL14 CCL15 CCL16 CCL17 CCL18 CCL19 CCL2 CCL20 CCL21 CCL22 CCL23 CCL24 CCL25 CCL26 CCL27 CCL28 CCL3 CCL3L1 CCL3L3 CCL4 CCL4L1 CCL4L2 CCL5 CCL7 CCL8 CCN1 CCN2 CCR1 CCR10 CCR3 CCR4 CCR5 CCR6 CCR7 CCR8 CCR9 CCRL2 CD14 CD19 CD1A CD1B CD1C CD1D CD1E CD209 CD22 CD244 CD247 CD28 CD320 CD3D CD3E CD3G CD4 CD40 CD40LG CD48 CD70 CD72 CD74 CD79A CD79B CD81 CD86 CD8A CD8B CDC42 CDH1 CDK4 CDNF CELA1 CER1 CETP CGA CGB1 CGB2 CGB5 CGB7 CGB8 CHGA CHGB CHIT1 CHP2 CHUK CIITA CKLF CLCF1 CLDN4 CLEC11A CLEC4M CMA1 CMKLR1 CMTM1 CMTM2 CMTM3 CMTM4 CMTM5 CMTM6 CMTM7 CMTM8 CNTF CNTFR COLEC10 COLEC12 CORT CR2 CRABP1 CRABP2 CREB1 CRH CRHR1 CRHR2 CRIM1 CRIPTO CRIPTO3 CRLF1 CRLF2 CRLF3 CRP CSF1 CSF1R CSF2 CSF2RA CSF2RB CSF3 CSF3R CSH1 CSH2 CSHL1 CSK CSPG5 CSRP1 CST4 CTF1 CTLA4 CTSB CTSE CTSG CTSL CTSS CX3CL1 CX3CR1 CXCL1 CXCL10 CXCL11 CXCL12 CXCL13 CXCL14 CXCL16 CXCL17 CXCL2 CXCL3 CXCL5 CXCL6 CXCL8 CXCL9 CXCR2 CXCR3 CXCR4 CXCR5 CXCR6 CYBB CYLD CYSLTR1 CYSLTR2 DAXX DCD DCK DDX17 DEFA1 DEFA3 DEFA4 DEFA5 DEFA6 DEFB1 DEFB103A DEFB103B DEFB104A DEFB104B DEFB105A DEFB105B DEFB106A DEFB106B DEFB107A DEFB107B DEFB108B DEFB110 DEFB112 DEFB113 DEFB114 DEFB115 DEFB116 DEFB118 DEFB119 DEFB121 DEFB123 DEFB124 DEFB125 DEFB126 DEFB127 DEFB128 DEFB129 DEFB130A DEFB131A DEFB132 DEFB134 DEFB136 DEFB4B DES DHX58 DKK1 DLL4 DMBT1 DUOX1 DUOX2 EBI3 ECD ECPAS EDN1 EDN2 EDN3 EDNRA EDNRB EED EGF EGFR EIF2AK2 ELANE ELAVL1 ELN ENG EPGN EPO EPOR EPPIN ERAP1 ERAP2 EREG ESM1 ESR1 ESR2 ESRRA ESRRB ESRRG F2R F2RL1 FABP12 FABP2 FABP3 FABP4 FABP5 FABP6 FABP7 FABP9 FAM3B FAM3C FAM3D FAS FASLG FCER1G FCGR2B FCGR3A FCGR3B FCGRT FCN2 FGA FGF1 FGF10 FGF11 FGF12 FGF13 FGF14 FGF16 FGF17 FGF18 FGF19 FGF2 FGF20 FGF21 FGF22 FGF23 FGF3 FGF4 FGF5 FGF6 FGF7 FGF8 FGF9 FGFR1 FGFR2 FGFR3 FGFR4 FGFRL1 FGR FIGNL2 FLT1 FLT3 FLT3LG FLT4 FOS FPR1 FPR2 FSHB FSHR FURIN FYN GAL GALP GALR2 GALR3 GAST GBP2 GCG GCGR GDF1 GDF10 GDF11 GDF15 GDF2 GDF3 GDF5 GDF6 GDF7 GDF9 GDNF GFAP GH1 GH2 GHR GHRH GHRHR GHRL GHSR GIP GIPR GKN1 GLP1R GLP2R GMFB GMFG GNAI1 GNLY GNRH1 GNRH2 GNRHR GPER1 GPHA2 GPHB5 GPI GPR17 GPR32 GPR33 GRAP2 GRB2 GREM1 GREM2 GRK2 GRN GRP GSK3B GUCA2A GZMB HAMP HBEGF HCK HCST HDAC1 HDGF HDGFL3 HFE HGF HJV HLA-A HLA-B HLA-C HLA-DMA HLA-DMB HLA-DOA HLA-DOB HLA-DPA1 HLA-DPB1 HLA-DQA1 HLA-DQA2 HLA-DQB1 HLA-DRA HLA-DRB1 HLA-DRB3 HLA-DRB4 HLA-DRB5 HLA-E HLA-F HLA-G HMGB1 HMOX1 HNF4A HNF4G HRAS HRG HSP90AA1 HSP90AB1 HSPA1A HSPA1B HSPA1L HSPA2 HSPA4 HSPA5 HSPA6 HSPA8 HTN1 HTN3 HTR1A HTR3A HTR3B HTR3C HTR3D HTR3E IAPP ICAM1 ICAM2 ICOS IDO1 IFI30 IFIH1 IFITM1 IFNA1 IFNA10 IFNA13 IFNA14 IFNA16 IFNA17 IFNA2 IFNA21 IFNA4 IFNA5 IFNA6 IFNA7 IFNA8 IFNAR1 IFNAR2 IFNB1 IFNE IFNG IFNGR1 IFNGR2 IFNK IFNL1 IFNL2 IFNL3 IFNLR1 IFNW1 IGF1 IGF1R IGF2 IGF2R IGH IGK IGL IKBKB IKBKE IKBKG IL10 IL10RA IL10RB IL11 IL11RA IL12A IL12B IL12RB1 IL12RB2 IL13 IL13RA1 IL13RA2 IL15 IL15RA IL16 IL17A IL17B IL17C IL17D IL17F IL17RA IL17RB IL17RC IL17RD IL17RE IL18 IL18R1 IL18RAP IL19 IL1A IL1B IL1R1 IL1R2 IL1RAP IL1RN IL2 IL20 IL20RA IL20RB IL21 IL21R IL22 IL22RA1 IL22RA2 IL23A IL23R IL24 IL25 IL26 IL27 IL27RA IL2RA IL2RB IL2RG IL3 IL31 IL31RA IL32 IL33 IL33R IL34 IL36A IL36B IL36G IL36R IL36RN IL37 IL38 IL3RA IL4 IL4R IL5 IL5RA IL6 IL6R IL6ST IL7 IL7R IL9 IL9R ILK INHA INHBA INHBB INHBC INHBE INPP5D INS INS-IGF2 INSL3 INSL4 INSL5 INSL6 INSR IREB2 IRF1 IRF3 IRF5 IRF7 IRF9 ISG15 ISG20 ISG20L2 ITGAL ITGAV ITGB2 ITK JAG1 JAG2 JAK1 JAK2 JUN JUND KCNH2 KDR KIR2DL1 KIR2DL2 KIR2DL3 KIR2DL4 KIR2DL5A KIR2DS1 KIR2DS3 KIR2DS4 KIR2DS5 KIR3DL1 KIR3DL2 KIR3DL3 KITLG KL KLKB1 KLRC1 KLRC2 KLRC3 KLRC4 KLRD1 KLRK1 KNG1 KRAS LACRT LALBA LANCL1 LAT LBP LCK LCN1 LCN10 LCN12 LCN15 LCN2 LCN6 LCN8 LCN9 LCNL1 LCP2 LEAP2 LECT2 LEFTY1 LEFTY2 LEP LEPR LGMN LGR4 LGR5 LGR6 LHB LHCGR LIF LIFR LILRB3 LIMS1 LMBR1 LMBR1L LOC102723407 LOC102724971 LPA LRP1 LRSAM1 LTA LTB LTB4R LTB4R2 LTBP1 LTBP2 LTBP3 LTBP4 LTBR LTF LYN LYZ MALT1 MANF MAP2K1 MAP2K2 MAP3K14 MAP3K8 MAPK1 MAPK14 MAPK3 MAPK8 MAPT MARCO MASP1 MASP2 MAVS MBL2 MC1R MC2R MC3R MC4R MCHR1 MCHR2 MDK MET MIA MICA MICB MIF MLN MLNR MMP12 MMP9 MPL MPO MR1 MSR1 MSTN MTNR1A MTNR1B MUC4 MUC5AC MX1 MX2 MYDGF NAMPT NCK1 NCK2 NCOR2 NCR1 NCR2 NCR3 NDP NDRG1 NEDD4 NENF NEO1 NFAT5 NFATC1 NFATC2 NFATC3 NFATC4 NFKB1 NFKBIA NFKBIB NFKBIE NFKBIZ NFYA NFYB NFYC NGF NGFR NLRX1 NMB NMBR NOD1 NOD2 NODAL NOS1 NOS2 NOX1 NOX3 NOX4 NOX5 NPFF NPPA NPPB NPPC NPR1 NPR3 NPY NR0B1 NR0B2 NR1D1 NR1D2 NR1H2 NR1H3 NR1H4 NR1I2 NR1I3 NR2C1 NR2C2 NR2E1 NR2E3 NR2F1 NR2F2 NR2F6 NR3C1 NR3C2 NR4A1 NR4A2 NR4A3 NR5A1 NR5A2 NR6A1 NRAS NRG1 NRG2 NRG3 NRG4 NRP1 NRP2 NRTN NTF3 NTF4 NTS NUDT6 OAS1 OASL OBP2A OBP2B OGFR OGN OLR1 OPRD1 OPRK1 OPRL1 OPRM1 ORM1 ORM2 OSGIN1 OSM OSMR OSTN OXT OXTR PAEP PAK1 PAK2 PAK3 PAK4 PAK5 PAK6 PCSK1 PCSK2 PDCD1 PDF PDGFA PDGFB PDGFC PDGFD PDGFRA PDGFRB PDGFRL PDIA2 PDIA3 PDK1 PDYN PENK PF4 PF4V1 PGC PGF PGLYRP1 PGLYRP2 PGLYRP3 PGLYRP4 PGR PGRMC2 PI15 PI3 PIK3CA PIK3CB PIK3CD PIK3CG PIK3R1 PIK3R2 PIK3R3 PIK3R5 PLA2G2A PLAAT4 PLAU PLAUR PLCG1 PLCG2 PLSCR1 PLTP PLXNA1 PLXNA2 PLXNA3 PLXNA4 PLXNB1 PLXNB2 PLXNB3 PLXNC1 PLXND1 PMCH PML PMP2 PNOC POMC PPARA PPARD PPARG PPBP PPIA PPP3CA PPP3CB PPP3CC PPP3R1 PPP3R2 PPP4C PPY PRDX1 PRDX2 PRF1 PRKCA PRKCB PRKCG PRKCQ PRL PRLH PRLHR PRLR PROC PROCR PROK1 PROK2 PRTN3 PSMB8 PSMC1 PSMC2 PSMC3 PSMC4 PSMC5 PSMC6 PSMD1 PSMD10 PSMD11 PSMD13 PSMD14 PSMD2 PSMD3 PSMD4 PSMD5 PSMD6 PSMD7 PSMD8 PSME1 PSME2 PSME3 PSPN PTAFR PTGDR PTGDR2 PTGDS PTGER1 PTGER2 PTGER3 PTGER4 PTGFR PTGS2 PTH PTH1R PTH2 PTH2R PTHLH PTK2 PTK2B PTN PTPN11 PTPN6 PTPRC PTX3 PYY QRFP R3HDML RABEP1 RABEP2 RAC1 RAC2 RAC3 RAET1E RAET1G RAET1L RAF1 RARA RARB RARG RASGRP1 RASGRP3 RBP1 RBP2 RBP4 RBP5 RBP7 REG1A REG3G RELA RELB RETN RETNLB RFX5 RFXANK RFXAP RHOA RIGI RLN1 RLN2 RLN3 RNASE2 RNASE3 RNASE7 RNASEL ROBO1 ROBO2 ROBO3 RORA RORB RORC RSAD2 RXFP1 RXFP2 RXFP3 RXRA RXRB RXRG S100A1 S100A10 S100A11 S100A12 S100A13 S100A14 S100A16 S100A2 S100A3 S100A5 S100A6 S100A7 S100A7A S100A8 S100A9 S100B S100G S100P S100Z S1PR1 S1PR2 SAA1 SAA2 SBDS SCG2 SCGB3A1 SCT SCTR SDC1 SDC2 SDC3 SDC4 SECTM1 SEMA3A SEMA3B SEMA3C SEMA3D SEMA3E SEMA3F SEMA3G SEMA4A SEMA4B SEMA4C SEMA4D SEMA4F SEMA4G SEMA5A SEMA5B SEMA6A SEMA6B SEMA6C SEMA6D SEMA7A SEMG1 SEMG2 SERPINA3 SERPIND1 SFTPA1 SFTPA2 SFTPD SH2D1A SH2D1B SH3BP2 SHC1 SHC2 SHC3 SHC4 SKIC2 SLC10A2 SLC11A1 SLC22A17 SLC29A3 SLC40A1 SLIT1 SLIT2 SLPI SLURP1 SOCS1 SOCS3 SOD1 SORT1 SOS1 SOS2 SP1 SPAG11A SPAG11B SPINK5 SPP1 SRC SST SSTR1 SSTR2 SSTR5 STAB2 STAT1 STAT3 STC1 STC2 STING1 SYK SYTL1 TAC1 TACR1 TAFA1 TAFA2 TAFA3 TAFA4 TAFA5 TANK TAP1 TAP2 TAPBP TAPBPL TBK1 TCF7L2 TCHHL1 TEC TEK TFR2 TFRC TG TGFA TGFB1 TGFB2 TGFB3 TGFBR1 TGFBR2 TGFBR3 THBS1 THPO THRA THRB TIE1 TINAGL1 TK2 TKFC TLR1 TLR2 TLR3 TLR4 TLR7 TLR8 TMPRSS6 TMSB10 TMSB15A TMSB15B TMSB4X TMSB4Y TNC TNF TNFAIP3 TNFRSF10A TNFRSF10B TNFRSF10C TNFRSF10D TNFRSF11A TNFRSF11B TNFRSF12A TNFRSF13B TNFRSF13C TNFRSF14 TNFRSF17 TNFRSF18 TNFRSF19 TNFRSF1A TNFRSF1B TNFRSF21 TNFRSF25 TNFRSF4 TNFRSF6B TNFRSF8 TNFRSF9 TNFSF10 TNFSF11 TNFSF12 TNFSF13 TNFSF13B TNFSF14 TNFSF15 TNFSF18 TNFSF4 TNFSF8 TNFSF9 TOR2A TPM2 TPT1 TRAF3 TRH TRHR TRIM22 TRIM27 TRIM5 TRPC4AP TSHB TSHR TSLP TUBB3 TXK TXLNA TYK2 TYMP TYROBP UBR1 UBXN1 UCN UCN2 UCN3 ULBP1 ULBP2 ULBP3 UMODL1 UNC93B1 UTS2 UTS2B VAV1 VAV2 VAV3 VCAM1 VDR VEGFA VEGFB VEGFC VEGFD VGF VIM VIP VIPR1 VIPR2 VTN WFDC2 WFIKKN1 WNT5A XCL1 XCL2 XCR1 ZAP70 ZC3HAV1 ZC3HAV1L ZYX

Column: 12967_2025_6861_MOESM2_ESM.xlsx-Sheet1-Inflammation_related_Genes
Genes (12): CCL2 CXCL10 CXCL8 CXCR3 IL12A IL18 IL1B IL6 NFKBIA NOS2 PTGS2 TNF
